Source: Rummagene, which extracts columns of genes from supplementary tables. Genes are given as human symbols even where the study used another organism, and not in the table's order.

Genes (1508): AAAS AADAC AAMDC AASDHPPT AASS ABCC10 ABCE1 ABHD10 ABI2 ACAD10 ACAD8 ACAD9 ACADS ACADVL ACAP3 ACAT2 ACBD3 ACHE ACO2 ACOT7 ACOX1 ACOX3 ACP1 ACSL1 ACTL6A ACTN4 ACTR10 ACTR1B ACTR8 ADAM23 ADGRE3 ADGRG1 ADGRL2 ADISSP ADO ADSL AFG2B AGFG1 AGTRAP AHCY AHCYL1 AHSA1 AIFM1 AIMP1 AIMP2 AK6 AKAP8 AKAP8L AKR1B1 AKR1B10 AKR7A2 AKTIP ALAS1 ALDH16A1 ALDH18A1 ALDH1A1 ALDH1B1 ALDH2 ALDH7A1 ALDH9A1 ALDOA ALDOC AMIGO2 ANAPC4 ANAPC5 ANAPC7 ANGPTL2 ANKRD13A ANKRD13D ANKRD24 ANKRD45 ANXA1 ANXA2 ANXA5 ANXA7 ANXA8 AP3S1 AP4E1 AP5B1 AP5Z1 APAF1 APBB1 API5 APIP APOL2 APOOL APPL1 APPL2 APRT ARF1 ARF4 ARF6 ARFIP1 ARG1 ARHGAP1 ARHGAP17 ARHGAP19 ARHGDIA ARID1A ARIH1 ARL1 ARL5B ARL6IP5 ARL8B ARMC10 ARMCX2 ARPC2 ARPC3 ARPC4 ARPC5L ARSA ARSG ARSK AS3MT ASAH1 ASCC2 ASRGL1 ASS1 ATCAY ATG2A ATG3 ATG7 ATG9A ATL2 ATP10B ATP1A3 ATP2A2 ATP2B4 ATP4A ATP5F1A ATP5F1B ATP5F1C ATP5PB ATP5PO ATP6V0A1 ATP6V0D1 ATP6V0D2 ATP6V1A ATP6V1B2 ATP6V1D ATP9B ATPAF2 ATRIP ATRN AUH AZGP1 B3GALT1 B3GLCT B4GALNT3 BAD BAG4 BAIAP2 BAIAP3 BAX BBS1 BBS2 BCDIN3D BCKDHB BCL2L13 BCL2L14 BCLAF1 BDH1 BECN1 BIN1 BIRC2 BLMH BLOC1S2 BLVRA BMP1 BRDT BSDC1 BSG C12orf42 C1S C1orf50 C2CD5 CACNA2D1 CACNA2D2 CAD CADM1 CADM2 CADM3 CALB2 CALCOCO1 CALD1 CALML3 CALU CAMKK1 CAMKV CAND1 CANX CAP1 CAPN1 CAPN11 CAPNS1 CAPS CAPZA1 CAPZA2 CAPZB CARD11 CARM1 CASTOR2 CBLB CC2D1A CCDC171 CCDC180 CCDC22 CCDC6 CCDC80 CCDC87 CCS CCT3 CCT4 CCT7 CCT8 CD109 CD163 CD2BP2 CD47 CD63 CD81 CDC23 CDC5L CDH2 CDH6 CDK1 CDK5 CDK5RAP3 CDKN2A CENPF CEP128 CEP85 CETN3 CFL1 CHCHD4 CHPF CHST12 CKAP4 CKM CLASP1 CLEC16A CLEC4M CLPB CLSTN2 CLTA CLTB CLU CMIP CNKSR1 CNN3 CNOT10 CNOT2 CNOT6L CNOT7 CNOT8 CNRIP1 CNTLN CNTNAP3 COASY COG1 COG2 COG3 COG4 COG5 COG6 COG7 COG8 COL14A1 COLGALT1 COLGALT2 COPE COPG1 COPG2 COPRS COPS3 COPS4 COPS5 COPS7B COQ7 COQ9 CORO2A CPNE1 CPNE3 CPPED1 CPS1 CPSF2 CPSF3 CPSF4 CPSF6 CPT1C CPT2 CPVL CPXM1 CREB3L2 CREBBP CREBRF CREG1 CRHBP CRMP1 CRNN CRTAP CRYAB CSGALNACT2 CSPG4 CSRP1 CST1 CSTB CSTF3 CSTPP1 CTHRC1 CTNNA2 CTNNB1 CTPS2 CTSA CTSC CTSD CTSH CTSZ CUL1 CUL3 CUL4B CUL5 CUX1 CXADR CYB5R1 CYB5R3 CYC1 CYP26B1 CYRIA CYRIB D2HGDH DACT3 DAPK1 DARS1 DBN1 DCAF1 DCAF11 DCAF5 DCAF7 DCAF8 DCC DCD DCLK1 DCLK2 DCN DCTN1 DCTN2 DCTN3 DCTN4 DCTN5 DCTPP1 DDHD2 DDOST DDX17 DDX19A DDX19B DDX24 DDX3Y DDX42 DDX56 DECR1 DENR DERA DGKA DHCR7 DHPS DHRS7B DHTKD1 DHX15 DHX38 DHX8 DIABLO DIAPH1 DIS3 DISP2 DISP3 DLAT DLGAP4 DLST DMAC2L DNAAF5 DNAH12 DNAJB11 DNAJC10 DNAJC13 DNM1L DNMT1 DOCK6 DOHH DOK7 DPH5 DPP7 DPP8 DPYSL2 DPYSL3 DPYSL4 DPYSL5 DR1 DRAP1 DSC1 DSTN DVL3 DYM DYNC1I1 DYNC1I2 DYNC1LI1 DYNC1LI2 ECH1 ECHDC1 ECHS1 ECI1 ECM1 EDC4 EDIL3 EEF1B2 EEF1D EEF1E1 EFCAB8 EFNB3 EHD1 EHD3 EI24 EIF2B1 EIF2B4 EIF3A EIF3C EIF3D EIF3F EIF3H EIF3J EIF3K EIF3L EIF4G1 EIF4G2 EIF4G3 ELAVL1 ENDOD1 ENGASE ENO1 ENO3 ENPP7 EPHA5 EPHA6 EPHB2 EPM2AIP1 EPRS1 EPS15 EPS8L2 ERAP1 ERBB2 ERCC2 ERGIC1 ERO1A ERP29 ETFA ETFB EWSR1 EXD2 EXOC3 EXOC5 EXOC8 EXOSC2 EXOSC3 EXOSC5 EXOSC6 EXOSC9 FABP5 FAM114A1 FAM117B FAM162A FAM171A2 FAM91A1 FAP FARSA FARSB FASTKD4 FAT4 FBXL12 FBXL18 FBXO21 FBXO6 FBXW12 FCHSD1 FDPS FGD4 FHIP1B FHL1 FHL3 FIBIN FIGNL1 FIP1L1 FKBP10 FKBP11 FKBP4 FKBP9 FKRP FLNB FLOT2 FN3KRP FNBP4 FNDC1 FNDC3B FRRS1L FSCN1 FTL FTO FUBP1 FUBP3 FUCA2 FUS FXR1 FXYD6 FYCO1 G3BP2 G6PD GAA GALC GALK1 GALNS GALNT2 GALNT5 GALNT7 GAN GAP43 GAPDH GBA1 GBE1 GBF1 GBP7 GCA GCC2 GCDH GCN1 GDAP1 GDAP2 GDF15 GDI1 GEMIN8 GET3 GET4 GFAP GFPT1 GGH GIT1 GLB1 GLO1 GLS GLS2 GLTP GLUD1 GMPS GNAI2 GNB4 GNB5 GNE GNL1 GNPDA1 GNPDA2 GNS GOLGA2 GOLGA5 GOLPH3 GOLPH3L GOLT1B GPHRB GPM6B GPN3 GPS1 GPX1 GPX8 GRIN2D GRM7 GRTP1 GSDME GSKIP GSN GSPT1 GSTA4 GSTCD GSTK1 GSTP1 GTF2B GTF2E2 GTF2H3 GTF2I GUSB GYG1 HACL1 HACL2 HADH HADHA HCRTR2 HDHD2 HDLBP HDX HERC2 HEXA HIKESHI HIP1R HK1 HLA-B HMGCL HMGCS1 HMOX1 HNRNPK HNRNPL HNRNPM HNRNPR HOOK1 HOOK3 HPCAL1 HPRT1 HPS6 HRAS HS2ST1 HSD17B11 HSPA12A HSPA13 HSPA1A HSPA4 HSPA5 HSPA6 HSPA9 HSPBAP1 HSPD1 HSPG2 HSPH1 HYCC1 HYOU1 IAH1 IARS1 IARS2 IBA57 IDS IFI44L IFIT3 IFIT5 IFT46 IFT54 IFT56 IFT74 IFT81 IFT88 IGF2BP1 IGF2BP2 IGF2BP3 IGF2R IGSF1 IGSF22 IGSF3 IGSF8 IKBKB INA INF2 INPPL1 INTS11 INTS14 INTS9 IPO5 IQGAP2 IRAG2 IRAK1 IRGQ ISOC1 IST1 ISYNA1 ITGA2 ITGA3 ITGA7 ITGAV ITIH2 ITM2B IVD IVNS1ABP JMJD4 JMJD7 KANK4 KARS1 KATNAL1 KATNB1 KCNJ1 KCNJ11 KCNQ5 KCTD17 KEAP1 KHDRBS1 KHDRBS2 KIAA0753 KIAA2013 KIF13B KIF16B KLC1 KLC4 KLHL13 KLHL26 KLHL28 KLHL40 KLHL41 KPNA3 KPNB1 KRT32 KTN1 L2HGDH L3HYPDH LACRT LAMP2 LARS1 LARS2 LCN8 LGALS3 LGALS3BP LGI1 LIMS1 LLGL1 LMAN1 LMBRD1 LONP2 LOXL2 LPGAT1 LPIN2 LRCH2 LRRC17 LRRC20 LRRC34 LRRC40 LRRC47 LRRC57 LRRC59 LRRIQ1 LSAMP LSM1 LYPLA1 LYPLAL1 LZTS1 M6PR MAD1L1 MAD2L2 MAGED2 MAN1C1 MAN2B1 MAN2B2 MAN2C1 MAOB MAP2K2 MAP6 MAPK6 MAPKAP1 MAPRE3 MAPT MARCKS MARS2 MAT2B MBD3 MBLAC1 MCCC1 MCCC2 MCM7 MCMBP MDGA2 ME1 ME2 MED13 MED22 MED26 MED30 METAP1D MEX3A MFAP4 MFGE8 MGST2 MICAL3 MIF4GD MISP MLEC MLLT1 MMAB MMP10 MMS19 MNMIP1 MOB1B MOCS2 MOGS MOSPD2 MOV10 MPDZ MPL MPP2 MPZL1 MRC2 MROH8 MRPL1 MRPL10 MRPL15 MRPL18 MRPL20 MRPL3 MRPL38 MRPL4 MRPL43 MRPL45 MRPS18B MRPS31 MRPS34 MRPS9 MT-ND1 MTAP MTCH2 MTFMT MTG2 MTIF2 MTMR1 MTMR2 MTMR9 MVP MYBBP1A MYEF2 MYH14 MYL12B MYLK MYO10 MYO9B MYOF MYPN N4BP2 NADSYN1 NAE1 NAGA NAP1L1 NAP1L4 NAPB NAPG NBR1 NCALD NCAM1 NCAM2 NCDN NCKIPSD NCS1 NDRG1 NDUFA12 NDUFA8 NDUFAF2 NDUFAF7 NDUFS8 NDUFV2 NECAB2 NECTIN2 NEFL NEK7 NEK9 NELFB NELFCD NEO1 NES NFASC NFIX NFU1 NGLY1 NHLRC3 NHSL3 NIPSNAP2 NISCH NIT1 NKX2-6 NLGN1 NLGN4X NLN NLRP9 NMD3 NME3 NMNAT2 NNMT NNT NOL4L NOP2 NOVA2 NPEPPS NPIPA2 NPIPA3 NPIPA5 NPLOC4 NQO1 NQO2 NRAS NRBP1 NRG2 NRIP1 NRP1 NSFL1C NT5C2 NT5C3B NT5DC2 NT5DC3 NTNG2 NUBPL NUCB1 NUCB2 NUDT1 NUDT5 NUFIP2 NUP107 NUP160 NUP37 NUP43 NUP50 NUP54 NUP58 NUP62 NUP85 NUP93 NUSAP1 OAS3 OAT OGDH OGFR OGT OLFM1 OPLAH OPTN OR5H6 OSBPL2 OTUB1 OTUD4 OTULIN OXSR1 P3H1 P3H3 P3H4 P4HA1 P4HA2 P4HB PACSIN2 PAFAH1B2 PAIP1 PAIP2 PAK1 PAK3 PAPPA2 PARK7 PARP16 PARP4 PARP9 PARVA PBDC1 PBLD PCCB PCDH1 PCDH11X PCDH7 PCDHGA2 PCIF1 PCNA PCSK2 PCYOX1 PCYOX1L PCYT1A PDCD11 PDCD6 PDCL3 PDHA1 PDHB PDIA3 PDIA4 PDIA6 PDLIM4 PDP1 PDPK1 PDPR PDS5A PDZD11 PEBP1 PEF1 PEPD PEX3 PEX5L PEX7 PFAS PFDN2 PFKL PFKM PFKP PGD PGM2L1 PGP PGRMC2 PGS1 PHAX PHB1 PHF3 PHGDH PIGS PIGT PIN1 PIP5KL1 PITPNC1 PKM PLBD2 PLCD4 PLCH1 PLD3 PLEKHA6 PLEKHA8 PLEKHJ1 PLIN3 PLOD1 PLOD2 PLOD3 PLPBP PLSCR3 PLTP PLXDC2 PLXNA1 PLXNA2 PLXNA3 PML PMS1 PMVK PNO1 PNP PNPO POFUT4 POGK POGLUT3 POLA1 POLE POLR1B POP7 PPA1 PPA2 PPAT PPIB PPL PPM1B PPP1CB PPP2R1A PPP2R1B PPP2R5B PPP3CA PPP3CB PPP3CC PPP5C PPP6C PPP6R3 PPT1 PRCC PRDX2 PRDX3 PRDX6 PREP PREPL PREX1 PRKAA1 PRKAB2 PRKCA PRKCSH PRKD2 PRKG1 PRKRA PRMT3 PRMT5 PRMT7 PRPF19 PRPF3 PRPF31 PRPF39 PRPF4 PRPF6 PRPH PRPSAP1 PRRC1 PRRC2A PRRC2B PRSS54 PRUNE1 PSAP PSEN1 PSMA4 PSMA7 PSMB1 PSMB2 PSMB7 PSMC1 PSMC2 PSMC6 PSMD3 PSMD4 PSMD5 PSMD8 PSME1 PSME3 PSME4 PSMF1 PSMG2 PTBP2 PTCD3 PTGES2 PTGFRN PTK2 PTK7 PTPN11 PTPN9 PTS PUF60 PUM3 PYCR1 PYCR2 PYGL QKI QPRT QRSL1 QTRT1 RAB11B RAB2A RAB2B RAB36 RAB5A RABEP2 RABGEF1 RABGGTA RAC1 RAD50 RAD51AP2 RAI14 RALA RANGAP1 RAP1B RAP1GAP RAP1GDS1 RAP2B RARS1 RARS2 RBBP4 RBFOX3 RBM25 RBM26 RBM7 RBMS1 RCAN1 RCN3 RDH13 RDH14 RECQL4 RENBP RFX7 RHEB RIC8A RICTOR RIMOC1 RINL RIPK1 RMC1 RNF207 RNF220 RNH1 RNMT RO60 RP2 RPA1 RPA2 RPAP2 RPH3A RPL14 RPN2 RPP25L RPRD1A RPS17 RRAGA RRBP1 RRM2B RSL1D1 RSU1 RTN4R RUNDC1 RUNDC3B RUNX1T1 RWDD2A RYR3 S100A7 S100A8 S100A9 SACM1L SAE1 SAMD4B SARDH SAT2 SCAF8 SCAI SCARB2 SCFD1 SCG2 SCGB1D1 SCGB2A1 SCRN1 SCRN3 SCYL3 SDF2 SDF4 SDHA SDHB SDK2 SDR39U1 SEC11A SEC23B SECISBP2L SELENOS SEMG1 SEMG2 SERBP1 SERPINB3 SERPINH1 SF3A1 SF3A3 SF3B1 SF3B3 SF3B4 SF3B6 SFI1 SFXN1 SFXN3 SGPL1 SGTA SH2D3C SH2D4A SH3GLB1 SH3GLB2 SHARPIN SHC1 SHMT2 SHOC2 SHTN1 SIAE SIGMAR1 SIRT3 SIRT5 SKIC2 SKIC3 SKIC8 SLC12A4 SLC12A6 SLC22A17 SLC25A11 SLC25A22 SLC25A3 SLC25A4 SLC25A5 SLC25A6 SLC2A1 SLC30A7 SLC3A1 SMAD4 SMAD7 SMAP1 SMARCA2 SMARCD1 SMC1A SMC3 SMC5 SMOX SMS SNAP25 SNAP91 SNCA SNCG SNRNP40 SNRNP70 SNRPA SNRPA1 SNRPC SNRPD2 SNRPD3 SNTB2 SNX12 SNX19 SNX24 SNX4 SNX9 SORBS1 SORCS2 SORD SORL1 SPART SPCS3 SPG21 SPINT2 SPMIP4 SPRR3 SPRYD7 SPTAN1 SPTB SPTBN1 SPTBN2 SQSTM1 SRI SRM SRP72 SRSF7 SSH1 STARD3NL STAT5A STAT6 STK3 STK39 STMN1 STRBP STS STT3A STX10 STX16 STX17 STX1A STX6 STXBP1 STXBP5 SUFU SULF1 SULT1A1 SUMF2 SUPV3L1 SVIL SYNCRIP SYNE1 SYNE2 SYNJ1 SYNJ2BP SYPL1 TAB1 TAF15 TAGLN2 TAMM41 TARS2 TARS3 TBC1D1 TBC1D10C TBC1D15 TBC1D17 TBC1D23 TBC1D7 TBC1D8B TBL1X TBL1XR1 TCEAL1 TCP1 TCP11L1 TEKT5 TENT5A TEX14 TF TFCP2 TFG TG TGFBI TH THBS1 THBS3 THNSL1 THOC2 THSD7A TIMM44 TIMM50 TIMP2 TIPRL TKFC TKT TLE1 TLE3 TLE5 TMCO1 TMED1 TMED10 TMEM106B TMEM120A TMEM205 TMLHE TMOD2 TNPO1 TOLLIP TOM1 TOMM70 TOP1 TOP3A TPBG TPD52 TPD52L2 TPGS1 TPGS2 TPH2 TPM1 TPM3 TPM4 TRAF2 TRAP1 TRAPPC3 TRAPPC4 TRAPPC5 TRAPPC9 TRIM2 TRIM23 TRIM25 TRIM3 TRIM32 TRIM36 TRIP10 TRIP4 TSEN34 TSN TSNAX TTC21A TTC33 TTI1 TTLL12 TTYH3 TUBA1A TUBB1 TUBB3 TUBB8 TUBGCP2 TUBGCP5 TUT1 TXNDC5 TXNL4A TXNRD1 UBA1 UBA3 UBA6 UBE2I UBE2K UBE2L3 UBE2M UBE2V2 UBE2Z UBQLN1 UBXN7 UCHL3 UCKL1 UFL1 UGDH UGGT1 UGGT2 UNC119B UNC13C UQCC1 UQCRC2 UQCRFS1 USP10 USP14 USP22 USP25 USP38 UXT VAMP7 VARS2 VAT1L VBP1 VCP VDAC1 VDAC2 VPS13A VPS33A VPS35 VPS37A VPS45 VPS51 VPS53 VSIG8 VTI1B VWA5A WARS1 WASF2 WASHC5 WDCP WDR1 WDR24 WDR26 WDR44 WDR45B WDR72 WFIKKN1 WNK2 WRAP53 WRNIP1 XIRP2 XPNPEP1 XPNPEP3 XPO4 XRCC5 YARS1 YBX1 YBX3 YIPF6 YKT6 ZCCHC8 ZDHHC17 ZDHHC2 ZFP36L1 ZFP57 ZFYVE26 ZFYVE28 ZGPAT ZMYM1 ZMYM2 ZNF112 ZNF185 ZNF852 ZPR1 ZSCAN18 ZSCAN5B ZW10 ZYG11B
Column: 41467_2018_6486_MOESM5_ESM.xlsx-C-UniProt_annotations
Caption: Unbiased pathway enrichment investigations using Reactome (Fig. 4c, Supplementary Fig. 8a and Supplementary Data **3**)  Supplementary Data 3

Genes (558): ABI1 ABRAXAS2 ACAT2 ACHE ACOT7 ACOX1 ACP1 ACTN3 ACTR3 ADAM11 ADD1 ADSL AGAP1 AGAP3 AGO1 AGO2 AGPAT3 AHCYL1 AKR7A2 ALAD ALDH16A1 ALDH1B1 ALDH2 ALDH5A1 ALDH7A1 ALDH9A1 ALDOA ALDOC ANK2 ANXA5 ANXA7 AP1B1 AP1M1 AP2M1 APEH APOC3 APOD ARF1 ARF3 ARG2 ARHGDIA ARPC1A ARPC2 ARPC3 ARPC4 ARPC5 ARPC5L ARSA ARSG ASAH1 ASL ASPM ASRGL1 ATCAY ATG7 ATP10B ATP1A1 ATP1A3 ATP1B1 ATP6V0A1 ATP6V0D1 ATP6V1A ATP6V1B2 ATP6V1C1 ATP6V1D ATP6V1E1 ATP6V1H BABAM2 BASP1 BAX BCAM BCAT1 BCL2L13 BLOC1S1 BPIFB1 BSG C6orf58 CA2 CA6 CACNA2D1 CACNA2D2 CADM2 CADM3 CALML3 CALML5 CALR CAND1 CAPN1 CAPZA1 CAPZA2 CAPZB CAT CCNY CCT6A CCT7 CD200 CD47 CD63 CDC37 CDC42 CENPE CFL1 CHCHD4 CHGB CHKB CKB CLASP2 CLTC CNDP2 CNRIP1 CNTN6 CNTNAP2 COPG1 COPS2 COPS3 COPS4 COPS6 COPS7A COPS7B COPS8 CPE CPNE1 CPNE3 CPPED1 CPVL CREG1 CRIP2 CRMP1 CRNN CST2 CST3 CST5 CSTB CSTF3 CTBP2 CTNNB1 CTNNBL1 CTSB CTSC CTSD CTSZ CUL1 CUL3 CUTA CUTC CXADR D2HGDH DBF4B DCTN3 DCTN4 DCTN5 DCTPP1 DCXR DDC DECR1 DENR DERA DHCR24 DHPS DHRS11 DIABLO DLAT DLD DLGAP4 DLST DNAJB14 DNAJC10 DNAJC5 DPP10 DPP6 DPP7 DPYSL2 DPYSL3 DPYSL4 DPYSL5 DSG1 DSP ECH1 ECHDC1 ECHS1 EIF2B3 EIF3H EIF6 ELOA2 ENO1 ENO2 EPDR1 EPHA5 EPHB1 EPHB2 EPHX1 ERI3 ERP29 ERP44 ETF1 FARSA FDPS FH FIS1 FLNA FN3KRP FNTA FNTB FRMPD4 FSCN1 FUCA1 FUCA2 G6PD GAA GABARAPL2 GALC GALNS GANAB GAP43 GAPDH GBA1 GCSH GDI1 GDI2 GET3 GGH GGPS1 GLOD4 GLTP GLUD1 GMDS GMPPB GNAO1 GNB1 GNB2 GNB4 GNPDA2 GPM6B GPNMB GPX4 GRB2 GRSF1 GSTA4 GSTP1 GUSB GYG1 H1-0 H1-3 H1-5 HAGH HARS2 HDHD2 HEXA HIKESHI HMGCLL1 HMGCS1 HNRNPLL HPCAL4 HPRT1 HSD17B4 HSPA9 HSPBP1 HSPD1 HSPH1 HTRA2 IDI1 IDS IFNB1 IGL IGSF1 INA IPO5 IPO9 IRAG2 IRGQ ISLR2 IST1 ISYNA1 ITGA3 IVD JCHAIN JMJD7 KCTD12 KHK KIAA0825 KIF18B KLK1 KPNA3 KRT1 KRT18 KRT19 KRT9 L1CAM LCMT1 LDHB LGALS3 LGALS3BP LGI1 LGI2 LINGO1 LMNA LMNB1 LMNB2 LPCAT1 LPL LRTM3 LYPLA1 MAN2B1 MAN2B2 MAN2C1 MARCKS MARCKSL1 MAT2A MAT2B MBLAC2 MCCC2 MDH1 MDH2 MDN1 MFGE8 MIF MINDY3 MPPED2 MPST MPZL1 MRPS16 MTA1 MTAP MYH10 NAE1 NAGA NAGLU NAPA NAPB NARS1 NARS2 NCALD NCAM1 NCAM2 NCSTN NDRG2 NDRG3 NDUFA8 NEFM NELL2 NES NFASC NHLRC3 NIPSNAP1 NIPSNAP2 NIT1 NLN NNMT NOP56 NOP58 NPEPPS NQO2 NRAS NRP1 NT5C2 NT5DC3 NTM NUDT1 NUDT14 NUDT16 NUDT5 NUP188 NUP62 NUP93 NUTF2 P4HB PABPC1 PAFAH1B2 PAFAH1B3 PAICS PAIP1 PAK1 PAK2 PARK7 PATJ PCBD1 PCCA PCCB PCMT1 PCYOX1 PCYOX1L PDCD6 PDIA6 PDXP PEF1 PEPD PFDN1 PFDN5 PFN1 PGD PGM2L1 PGRMC2 PICALM PIGR PIP PITHD1 PITPNB PLBD2 PLCH1 PLOD3 PLXND1 POGLUT3 PPA2 PPCDC PPIA PPP1R7 PPP2R1B PPP2R5E PPP3CA PPP3CB PPP3CC PPP3R1 PPP4C PPP5C PPT2 PRCP PRDX2 PRDX3 PRDX4 PRG4 PRPS1 PRPSAP2 PRRC1 PRRT2 PSAP PSMA7 PSMB1 PSMB2 PSMB3 PSMB4 PSMB5 PSMD8 PSME1 PSME2 PSME4 PTGES2 PTGFRN PTS PTX3 PUF60 PURA QTRT2 RAB2B RAB5C RAC1 RAC3 RALA RAN RAP1GDS1 RHOA RHOB RNF207 RNH1 RO60 RPL10A RPL12 RPL14 RPL31 RPLP0 RPLP1 RPS15A RPS6 RTN1 RTN3 RTN4 S100A7 SBDS SCAMP5 SCG5 SCRN1 SCYL2 SDHA SEPHS1 SERPINB3 SERPINB8 SF3B1 SF3B4 SGSH SGTB SKP1 SLC25A5 SLC2A3 SLC39A7 SLC3A2 SLC8A1 SMG8 SMS SNAP91 SNU13 SNX2 SPRR3 SPTAN1 SPTB SPTBN1 SRI SRM SRP14 SRP19 SSBP1 STIP1 STMN3 STS STX12 STX1B SYNGR1 SYNJ1 SYNJ2BP SYNPO2 SYPL1 TARS1 TBC1D24 TCP1 TENM1 TENM2 TENM4 TGM1 THEM4 TIMM8A TIPRL TM9SF2 TM9SF3 TMED3 TMEM33 TOMM70 TOP2B TPBG TPPP3 TPRG1L TRAPPC3 TSNAX TUBB8 TUBG1 TUBGCP3 TUT1 TXN TXNDC5 UBA3 UBE2K UBE2L3 UBE2M UBE2N UBE2V2 UBE2Z UFL1 UGGT1 UGP2 ULK4 UQCC1 UQCRC1 VAT1L VCL VIM WASHC4 XPNPEP1 YWHAB YWHAQ YWHAZ ZNF703
Column: 41467_2018_6486_MOESM4_ESM.xlsx-7_enriched_N_NC10-UniProt_annotations
Caption: and enrich in chaperome-bound HSP90 for a robust identification of its interactome by mass spectrometry**2**  Supplementary Data 2

Genes (418): ABI1 ABRAXAS2 ACAD8 ACAT2 ACOT7 ACOX1 ACP1 ACTR1A ACTR2 ACTR3 ADAM11 ADD3 AGO1 AGO2 AHCYL2 AK1 ALAD ALDH1B1 ALDH2 ALDH5A1 ALDH7A1 ALDH9A1 ALDOA AMPD2 ANXA5 ANXA7 AP1B1 AP1M1 AP2A1 AP2M1 APLP1 APOD APP AQR ARF3 ARFIP2 ARPC1A ARPC2 ARPC3 ASL ASPM ATP1A1 ATP1A3 ATP1B1 ATP6V0A1 ATP6V0D1 ATP6V1B2 ATP6V1C1 ATP6V1E1 ATP6V1G2 ATP6V1H BABAM1 BABAM2 BASP1 BCAM CAB39 CADM1 CADM2 CADM3 CALR CAMKK2 CAND1 CAPZA1 CAPZB CARS1 CASP14 CAT CCNY CCT6A CCT7 CD200 CD63 CDC37 CFL1 CHCHD4 CHKB CHMP6 CHN2 CKB CLASP2 CLPP CNDP2 CNTNAP2 COL3A1 COPS3 COPS5 COPS6 CPNE1 CPVL CRMP1 CRNKL1 CS CST2 CSTA CSTF1 CSTF3 CTBP1 CTBP2 CTNNB1 CTSB CTSC CTSD CUL1 CUL3 CXADR D2HGDH DCTN2 DCXR DECR1 DENR DERA DHPS DHRS11 DIABLO DLAT DLD DLGAP4 DLST DNAH1 DNAJC10 DNAJC5 DPP6 DPP7 DPYSL2 DPYSL3 DPYSL4 DPYSL5 DSC1 ECH1 ECHS1 EDIL3 EEF1B2 EHD1 ENO3 EPHB2 EPHX1 ERP44 ETF1 FDPS FN1 FN3KRP FNTA FNTB FSCN1 FUCA2 G6PD GAA GALC GAN GAP43 GAPDH GATD1 GBA1 GBA2 GDAP1 GDI1 GGPS1 GLOD4 GLUD1 GMDS GNAI1 GNAO1 GNB1 GNB4 GNS GPM6A GPNMB GRB2 GSTP1 GUSB GYG1 H1-0 H1-3 HADHA HARS2 HDHD2 HNRNPLL HPCAL4 HPRT1 HSD17B4 HSPA4 HSPA9 HSPH1 HTRA2 IDH1 IDS IGSF3 INA IPO13 IPO5 IQGAP2 IRGQ IST1 ISYNA1 ITM2A ITPA IVD IVNS1ABP KCTD12 KIAA0825 KRT1 KRT18 KRT19 KRT2 KRT9 L1CAM LAMP2 LDHA LDHB LETM1 LGALS3 LGI1 LMNA LPIN3 LPL LSAMP LSS LYPLA1 MAN2C1 MARCKS MAT2A MAT2B MBLAC2 MDH2 MFGE8 MINDY3 MOB1B MPST MPZL1 MRPS16 MRPS17 MRPS6 MTAP MTREX MYBBP1A MYH8 MYL6 MYPN NADK2 NAE1 NAGA NAPB NARS1 NARS2 NCALD NCAM1 NCAM2 NCKAP1 NCSTN NDRG2 NDUFA5 NDUFS3 NEFL NEFM NES NFASC NHLRC3 NIPSNAP1 NIPSNAP2 NME2 NNMT NOP58 NPEPPS NRAS NT5C2 NT5DC3 NTM NUDT14 NUP155 NUP205 NUP54 NUP58 NUP62 NUP85 NUP93 NUTF2 OSGEP PABPC1 PABPC4 PAFAH1B2 PAIP1 PARK7 PCCA PCDH7 PCMT1 PCYOX1L PCYT2 PDCD6 PDIA6 PEBP1 PEF1 PFDN1 PFDN2 PFDN5 PGAM1 PGAM5 PGD PGM1 PGM2L1 PHGDH PITPNB PKM PKP1 PLBD1 PLBD2 PLIN3 POLR2A POLR2E POLR2H PPA1 PPIA PPP2R5E PPP3CA PPP3CB PPP3CC PPP3R1 PRDX1 PRDX2 PRDX3 PRPS1 PRPSAP2 PRRT2 PSMA3 PSMA7 PSMB2 PSMB5 PSMB6 PSME1 PSME2 PSME4 PTDSS2 PTGES2 PTK7 PTX3 PURA PYCR1 PYCR3 QPRT QTRT2 RAB14 RAC1 RALA RAP1B REEP5 RIMBP2 RNH1 RO60 RPL10A RPL12 RPL5 RPLP0 RPS20 RPS25 RPSA RTN1 RTN3 S100A7 S100A8 SBSN SCAMP5 SCYL2 SF3B1 SF3B3 SF3B4 SHFL SIK3 SLC25A11 SLC25A3 SLC25A5 SLC3A2 SMARCA1 SMG1 SNAP25 SNAP91 SNU13 SPTAN1 SPTBN1 SRI SRP19 SSBP1 STIP1 STOML2 STX1B STXBP1 SUN2 SYNJ1 TBC1D24 TENM4 THADA TIPRL TKT TMEM106B TMF1 TOP2B TPBG TPI1 TRAPPC6B TSN TTC1 TUBA1A TUBB3 TUBG1 TXN UBE2K UBE2N UBE2Z USP34 VAT1L VBP1 VCL WASF1 WDR77 WDR81 XPO4 YKT6 YWHAB ZG16B ZNF799
Column: 41467_2018_6486_MOESM4_ESM.xlsx-8_enriched_N_NR20-UniProt_annotations
Caption: and enrich in chaperome-bound HSP90 for a robust identification of its interactome by mass spectrometry**2**  Supplementary Data 2

Genes (1012): AAAS AADAC ABHD10 ABI2 ACAD8 ACAD9 ACADS ACADVL ACAT2 ACBD3 ACHE ACO2 ACOT7 ACOX1 ACOX3 ACP1 ACTR10 ACTR1B ACTR8 ADAM23 ADGRE3 ADGRG1 ADISSP ADSL AGFG1 AGTRAP AHCY AHCYL1 AIFM1 AIMP1 AIMP2 AK6 AKAP8 AKR1B1 AKR1B10 AKR7A2 ALDH16A1 ALDH18A1 ALDH1B1 ALDH2 ALDH7A1 ALDH9A1 ALDOA ALDOC AMIGO2 ANAPC5 ANGPTL2 ANKRD13A ANKRD13D ANKRD24 ANKRD45 ANXA1 ANXA2 ANXA5 ANXA7 AP3S1 AP5Z1 APAF1 API5 APIP APOL2 APOOL APPL2 APRT ARF1 ARF4 ARF6 ARHGAP1 ARHGAP17 ARHGAP19 ARHGDIA ARIH1 ARL1 ARL5B ARL6IP5 ARL8B ARPC2 ARPC3 ARPC4 ARPC5L ARSA ARSG ARSK ASAH1 ASRGL1 ASS1 ATCAY ATG3 ATG7 ATG9A ATP10B ATP1A3 ATP2A2 ATP2B4 ATP4A ATP5F1A ATP5F1B ATP5F1C ATP5PO ATP6V0A1 ATP6V0D1 ATP6V0D2 ATP6V1B2 ATP6V1D ATRIP ATRN AUH AZGP1 B3GLCT BAD BAG4 BAIAP2 BAX BBS1 BBS2 BCL2L13 BCL2L14 BLMH BLOC1S2 BLVRA BSDC1 BSG C12orf42 C1S C1orf50 CACNA2D1 CACNA2D2 CAD CADM1 CADM2 CADM3 CALB2 CALCOCO1 CALML3 CALU CAMKK1 CAND1 CANX CAP1 CAPN1 CAPNS1 CAPS CAPZA1 CAPZA2 CAPZB CARM1 CASTOR2 CCDC22 CCDC6 CCDC80 CCDC87 CCS CCT3 CCT4 CCT7 CCT8 CD163 CD47 CD63 CD81 CDC23 CDH2 CDH6 CDK1 CDK5 CDK5RAP3 CDKN2A CENPF CEP128 CETN3 CFL1 CHCHD4 CHST12 CKAP4 CLASP1 CLEC16A CLEC4M CLSTN2 CLTA CLTB CLU CNKSR1 CNN3 CNOT10 CNOT2 CNOT6L CNRIP1 COASY COG1 COG3 COG6 COG8 COLGALT1 COLGALT2 COPG1 COPS3 COPS4 COPS5 COPS7B COQ7 CPNE1 CPNE3 CPPED1 CPSF3 CPSF4 CPSF6 CPT2 CPVL CREB3L2 CREG1 CRMP1 CRNN CRTAP CRYAB CSGALNACT2 CSTB CTHRC1 CTNNA2 CTNNB1 CTSA CTSC CTSD CTSH CTSZ CUL1 CUL3 CUL4B CUL5 CXADR CYB5R1 D2HGDH DAPK1 DARS1 DBN1 DCAF11 DCC DCD DCTN1 DCTN2 DCTN3 DCTN4 DCTN5 DCTPP1 DDOST DDX19A DDX19B DDX24 DDX42 DECR1 DENR DGKA DHCR7 DHPS DHRS7B DHTKD1 DHX38 DHX8 DIABLO DIAPH1 DISP3 DLAT DLGAP4 DLST DMAC2L DNAAF5 DNAJB11 DNAJC10 DNM1L DPP7 DPYSL2 DPYSL3 DPYSL4 DPYSL5 DR1 DRAP1 DSC1 DSTN DYM DYNC1I1 ECH1 ECHDC1 ECHS1 ECI1 EDC4 EDIL3 EEF1B2 EEF1D EEF1E1 EFNB3 EHD1 EHD3 EI24 EIF2B1 EIF3A EIF3C EIF3D EIF3H EIF3J EIF3K EIF3L EIF4G1 ELAVL1 ENDOD1 ENGASE ENO1 EPM2AIP1 EPRS1 EPS15 ERBB2 ERGIC1 ERO1A ERP29 ETFA ETFB EXD2 EXOSC2 EXOSC5 EXOSC9 FABP5 FAM114A1 FAM162A FAM171A2 FAM91A1 FAP FARSA FARSB FASTKD4 FAT4 FBXL18 FBXW12 FCHSD1 FDPS FHL1 FIGNL1 FKBP10 FKBP11 FKBP4 FN3KRP FNBP4 FSCN1 FTL FTO FUBP3 FUCA2 FUS FXYD6 FYCO1 G6PD GAA GALC GALK1 GALNS GALNT2 GALNT5 GALNT7 GAN GAP43 GAPDH GBA1 GBE1 GCA GCC2 GCN1 GDAP1 GDAP2 GDF15 GDI1 GFAP GFPT1 GLB1 GLO1 GLTP GLUD1 GMPS GNB4 GNPDA1 GNPDA2 GNS GOLGA2 GOLT1B GPM6B GPS1 GPX1 GPX8 GRIN2D GRM7 GSDME GSKIP GSN GSTA4 GSTCD GSTK1 GSTP1 GTF2B GUSB GYG1 HACL2 HADHA HDHD2 HDLBP HDX HEXA HIKESHI HMGCL HMGCS1 HPCAL1 HPRT1 HRAS HSD17B11 HSPA13 HSPA4 HSPA5 HSPA9 HSPD1 HSPG2 HSPH1 HYCC1 HYOU1 IAH1 IARS1 IARS2 IBA57 IDS IFIT3 IFIT5 IFT46 IFT56 IFT74 IGF2BP2 IGF2R IGSF1 IGSF3 IGSF8 IKBKB INA INPPL1 INTS11 IPO5 IQGAP2 IRAG2 IRGQ ISOC1 IST1 ISYNA1 ITGA2 ITGA3 ITGAV IVD IVNS1ABP KANK4 KARS1 KCNQ5 KEAP1 KHDRBS2 KIAA2013 KIF16B KPNA3 KPNB1 KRT32 KTN1 L2HGDH L3HYPDH LACRT LARS1 LGALS3 LGALS3BP LGI1 LIMS1 LLGL1 LMAN1 LOXL2 LPIN2 LRRC17 LRRC20 LRRC40 LRRC47 LRRC57 LRRC59 LSAMP LSM1 LYPLA1 LYPLAL1 MAD2L2 MAN1C1 MAN2B1 MAN2B2 MAN2C1 MAOB MAP2K2 MAPK6 MAPKAP1 MAPRE3 MAPT MARCKS MARS2 MAT2B MBLAC1 MCCC2 MCMBP MDGA2 ME1 ME2 MED13 MED22 MED26 MED30 MFAP4 MFGE8 MGST2 MIF4GD MISP MLEC MMAB MMP10 MOB1B MOCS2 MOV10 MPDZ MPL MPP2 MPZL1 MRC2 MROH8 MRPL18 MRPL20 MRPL43 MRPS18B MTAP MTCH2 MTFMT MTG2 MTIF2 MTMR9 MYBBP1A MYEF2 MYL12B MYLK MYO10 MYO9B MYOF NADSYN1 NAE1 NAGA NAP1L4 NAPB NAPG NBR1 NCALD NCAM1 NCAM2 NCS1 NDRG1 NDUFA12 NDUFA8 NDUFAF2 NDUFAF7 NDUFS8 NDUFV2 NECAB2 NECTIN2 NEFL NEK9 NELFCD NEO1 NES NFASC NFIX NFU1 NGLY1 NHLRC3 NIPSNAP2 NIT1 NKX2-6 NLGN1 NLN NMD3 NME3 NNMT NOL4L NOP2 NOVA2 NPEPPS NPLOC4 NQO1 NQO2 NRAS NRBP1 NSFL1C NT5C2 NT5DC2 NT5DC3 NTNG2 NUCB1 NUCB2 NUDT1 NUDT5 NUFIP2 NUP160 NUP37 NUP43 NUP50 NUP54 NUP58 NUP62 OAT OLFM1 OPLAH OSBPL2 OTUB1 OTUD4 OTULIN OXSR1 P3H1 P3H3 P3H4 P4HA1 P4HA2 P4HB PACSIN2 PAFAH1B2 PAIP1 PAIP2 PAK1 PAK3 PARK7 PBDC1 PBLD PCCB PCDH11X PCDH7 PCDHGA2 PCIF1 PCSK2 PCYOX1 PCYOX1L PCYT1A PDCD6 PDHA1 PDHB PDIA3 PDIA4 PDIA6 PDP1 PDPR PDS5A PDZD11 PEBP1 PEF1 PEPD PEX3 PEX5L PEX7 PFAS PFDN2 PGD PGM2L1 PGRMC2 PHAX PHGDH PIGT PIP5KL1 PKM PLBD2 PLCH1 PLD3 PLEKHA6 PLEKHJ1 PLIN3 PLOD1 PLOD2 PLOD3 PLPBP PLSCR3 PLTP PLXNA3 PMVK PNPO POFUT4 POGLUT3 POLA1 POLE POP7 PPA1 PPA2 PPAT PPIB PPL PPP2R1B PPP3CA PPP3CB PPP3CC PPP5C PPP6R3 PPT1 PRDX2 PRDX3 PRDX6 PREP PREPL PRKAA1 PRKCA PRKCSH PRKG1 PRKRA PRPF19 PRPF31 PRPF4 PRPF6 PRPH PRPSAP1 PRRC1 PRUNE1 PSAP PSEN1 PSMA4 PSMA7 PSMB1 PSMB2 PSMC1 PSMC6 PSMD3 PSMD4 PSMD8 PSME1 PSME3 PSME4 PSMG2 PTBP2 PTCD3 PTGFRN PTK2 PTK7 PTS PUF60 PYCR1 PYGL QKI QPRT QRSL1 QTRT1 RAB11B RAB2A RAB2B RAB5A RABGEF1 RABGGTA RAC1 RAI14 RALA RAP1B RAP1GDS1 RAP2B RARS1 RARS2 RBFOX3 RBM25 RBM26 RCN3 RDH14 RECQL4 RENBP RHEB RIC8A RMC1 RNF207 RNH1 RNMT RO60 RP2 RPA1 RPAP2 RPH3A RPN2 RPP25L RPS17 RRBP1 RRM2B RSL1D1 RSU1 RYR3 S100A7 S100A8 S100A9 SACM1L SAMD4B SARDH SAT2 SCAF8 SCAI SCARB2 SCFD1 SCG2 SCGB2A1 SCRN1 SDF2 SDHA SDHB SEC11A SECISBP2L SELENOS SEMG1 SEMG2 SERPINB3 SF3A1 SF3A3 SF3B1 SF3B3 SF3B4 SF3B6 SFI1 SFXN1 SGPL1 SH3GLB1 SH3GLB2 SHC1 SHMT2 SHOC2 SIAE SIGMAR1 SIRT3 SIRT5 SKIC2 SKIC3 SKIC8 SLC12A4 SLC12A6 SLC25A11 SLC25A3 SLC25A4 SLC25A5 SLC25A6 SLC2A1 SLC30A7 SLC3A1 SMAD4 SMC1A SMC3 SMC5 SMOX SMS SNAP25 SNAP91 SNCA SNRNP70 SNRPA SNRPA1 SNRPC SNRPD2 SNRPD3 SNTB2 SNX12 SNX24 SNX4 SORBS1 SPART SPCS3 SPG21 SPRR3 SPRYD7 SPTAN1 SPTB SPTBN1 SPTBN2 SQSTM1 SRI SRM SRP72 SSH1 STARD3NL STAT6 STK3 STK39 STMN1 STRBP STS STT3A STX1A STXBP1 SUFU SULF1 SULT1A1 SUPV3L1 SYNCRIP SYNE1 SYNJ1 SYNJ2BP SYPL1 TAB1 TAGLN2 TAMM41 TARS2 TARS3 TBC1D1 TBC1D10C TBC1D15 TBC1D23 TBC1D8B TBL1X TBL1XR1 TCEAL1 TCP11L1 TEKT5 TEX14 TFCP2 TFG TG TH THBS1 THBS3 THOC2 THSD7A TIMP2 TIPRL TKT TLE1 TLE3 TLE5 TMCO1 TMED10 TMEM106B TMEM120A TMEM205 TMLHE TMOD2 TOLLIP TOM1 TOMM70 TPBG TPD52 TPD52L2 TPH2 TPM1 TPM3 TPM4 TRAF2 TRAPPC3 TRAPPC4 TRAPPC5 TRIM23 TRIM32 TSN TSNAX TTLL12 TTYH3 TUBA1A TUBB1 TUBGCP5 TUT1 TXNDC5 TXNL4A TXNRD1 UBA1 UBA3 UBA6 UBE2I UBE2K UBE2L3 UBE2M UBE2V2 UBE2Z UBQLN1 UBXN7 UCHL3 UFL1 UGDH UGGT1 UGGT2 UNC119B UQCC1 UQCRC2 UQCRFS1 USP10 USP14 USP25 USP38 UXT VAMP7 VARS2 VAT1L VBP1 VCP VDAC1 VDAC2 VPS13A VPS33A VPS45 VSIG8 WARS1 WASF2 WDR1 WDR24 WDR26 WDR45B WDR72 WFIKKN1 XIRP2 XPNPEP1 XPNPEP3 YARS1 YIPF6 YKT6 ZFP36L1 ZFYVE26 ZFYVE28 ZGPAT ZMYM1 ZMYM2 ZNF185 ZNF852 ZPR1 ZSCAN5B ZYG11B
Column: 41467_2018_6486_MOESM4_ESM.xlsx-9_enriched_PD_PD10-UniProt_annotations
Caption: and enrich in chaperome-bound HSP90 for a robust identification of its interactome by mass spectrometry**2**  Supplementary Data 2

Genes (860): AAMDC AASDHPPT AASS ABCC10 ABCE1 ABI2 ACAD10 ACAD8 ACAD9 ACADVL ACAP3 ACBD3 ACOX3 ACSL1 ACTL6A ACTN4 ADGRG1 ADGRL2 ADO AFG2B AHSA1 AIFM1 AIMP1 AKAP8L AKR7A2 AKTIP ALAS1 ALDH18A1 ALDH1A1 ANAPC4 ANAPC5 ANAPC7 ANGPTL2 ANKRD13A ANKRD45 ANXA1 ANXA2 ANXA5 ANXA8 AP4E1 AP5B1 APBB1 APOL2 APPL1 APPL2 ARFIP1 ARG1 ARHGAP1 ARID1A ARIH1 ARMC10 ARMCX2 ARSG AS3MT ASCC2 ATG2A ATG7 ATL2 ATP5F1B ATP5PB ATP6V0A1 ATP6V0D1 ATP6V1A ATP6V1D ATP9B ATPAF2 ATRIP AUH B3GALT1 B4GALNT3 BAG4 BAIAP3 BBS1 BCDIN3D BCKDHB BCL2L13 BCLAF1 BDH1 BECN1 BIN1 BIRC2 BMP1 BRDT C2CD5 CALD1 CALU CAMKV CANX CAPN1 CAPN11 CAPZA2 CAPZB CARD11 CARM1 CBLB CC2D1A CCDC171 CCDC180 CCDC22 CCDC6 CCDC80 CCS CCT3 CCT4 CCT7 CCT8 CD109 CD2BP2 CDC23 CDC5L CDK5 CDK5RAP3 CEP85 CHPF CKM CLEC16A CLPB CLTB CMIP CNOT10 CNOT2 CNOT6L CNOT7 CNOT8 CNTLN CNTNAP3 COG2 COG3 COG4 COG5 COG6 COG7 COG8 COL14A1 COLGALT1 COLGALT2 COPE COPG1 COPG2 COPRS COQ9 CORO2A CPNE1 CPNE3 CPPED1 CPS1 CPSF2 CPT1C CPT2 CPVL CPXM1 CREBBP CREBRF CRHBP CRMP1 CSGALNACT2 CSPG4 CSRP1 CST1 CSTF3 CSTPP1 CTHRC1 CTPS2 CTSZ CUL4B CUX1 CYB5R3 CYC1 CYP26B1 CYRIA CYRIB DACT3 DARS1 DBN1 DCAF1 DCAF5 DCAF7 DCAF8 DCLK1 DCLK2 DCN DCTN4 DDHD2 DDX17 DDX19B DDX3Y DDX56 DECR1 DERA DGKA DHPS DHTKD1 DHX15 DIS3 DISP2 DLAT DNAAF5 DNAH12 DNAJC10 DNAJC13 DNM1L DNMT1 DOCK6 DOHH DOK7 DPH5 DPP7 DPP8 DPYSL2 DPYSL5 DSC1 DVL3 DYM DYNC1I1 DYNC1I2 DYNC1LI1 DYNC1LI2 ECH1 ECM1 EDC4 EEF1D EFCAB8 EHD3 EI24 EIF2B4 EIF3A EIF3C EIF3F EIF3H EIF3J EIF3L EIF4G1 EIF4G2 EIF4G3 ENGASE ENO1 ENO3 ENPP7 EPHA5 EPHA6 EPHB2 EPM2AIP1 EPRS1 EPS15 EPS8L2 ERAP1 ERCC2 ERO1A ETFA ETFB EWSR1 EXOC3 EXOC5 EXOC8 EXOSC2 EXOSC3 EXOSC5 EXOSC6 EXOSC9 FABP5 FAM117B FAM91A1 FARSA FARSB FAT4 FBXL12 FBXL18 FBXO21 FBXO6 FCHSD1 FGD4 FHIP1B FHL1 FHL3 FIBIN FIP1L1 FKBP10 FKBP9 FKRP FLNB FLOT2 FNDC1 FNDC3B FRRS1L FTO FUBP1 FUBP3 FUS FXR1 FYCO1 G3BP2 G6PD GBA1 GBE1 GBF1 GBP7 GCC2 GCDH GCN1 GDAP2 GEMIN8 GET3 GET4 GFPT1 GGH GIT1 GLB1 GLS GLS2 GLUD1 GMPS GNAI2 GNB5 GNE GNL1 GNS GOLGA2 GOLGA5 GOLPH3 GOLPH3L GPHRB GPM6B GPN3 GRTP1 GSDME GSN GSPT1 GTF2B GTF2E2 GTF2H3 GTF2I GUSB HACL1 HACL2 HADH HADHA HCRTR2 HDHD2 HERC2 HIP1R HK1 HLA-B HMGCL HMOX1 HNRNPK HNRNPL HNRNPM HNRNPR HOOK1 HOOK3 HPS6 HS2ST1 HSPA12A HSPA13 HSPA1A HSPA5 HSPA6 HSPA9 HSPBAP1 HSPD1 HSPH1 IARS2 IBA57 IFI44L IFT54 IFT81 IFT88 IGF2BP1 IGF2BP2 IGF2BP3 IGF2R IGSF22 IGSF3 INF2 INTS14 INTS9 IQGAP2 IRAK1 IRGQ ISYNA1 ITGA7 ITIH2 ITM2B IVNS1ABP JMJD4 JMJD7 KARS1 KATNAL1 KATNB1 KCNJ1 KCNJ11 KCTD17 KHDRBS1 KIAA0753 KIF13B KLC1 KLC4 KLHL13 KLHL26 KLHL28 KLHL40 KLHL41 KPNB1 LAMP2 LARS1 LARS2 LCN8 LGALS3 LLGL1 LMBRD1 LONP2 LOXL2 LPGAT1 LPIN2 LRCH2 LRRC34 LRRC40 LRRC47 LRRC59 LRRIQ1 LSAMP LZTS1 M6PR MAD1L1 MAGED2 MAP2K2 MAP6 MAPK6 MAPKAP1 MAPT MBD3 MBLAC1 MCCC1 MCCC2 MCM7 MCMBP METAP1D MEX3A MFAP4 MICAL3 MLLT1 MMS19 MNMIP1 MOGS MOSPD2 MOV10 MPDZ MPP2 MRC2 MRPL1 MRPL10 MRPL15 MRPL3 MRPL38 MRPL4 MRPL45 MRPS31 MRPS34 MRPS9 MT-ND1 MTAP MTCH2 MTIF2 MTMR1 MTMR2 MVP MYBBP1A MYEF2 MYH14 MYO10 MYPN N4BP2 NADSYN1 NAE1 NAP1L1 NAPB NCDN NCKIPSD NEK7 NEK9 NELFB NELFCD NEO1 NFASC NHSL3 NISCH NLGN1 NLGN4X NLRP9 NMD3 NMNAT2 NNT NOL4L NOVA2 NPIPA2 NPIPA3 NPIPA5 NPLOC4 NRBP1 NRG2 NRIP1 NRP1 NT5C2 NT5C3B NT5DC2 NUBPL NUCB1 NUCB2 NUDT5 NUP107 NUP43 NUP50 NUP54 NUP58 NUP85 NUP93 NUSAP1 OAS3 OGDH OGFR OGT OPLAH OPTN OR5H6 OTUD4 OXSR1 P3H3 P3H4 P4HA1 P4HA2 P4HB PACSIN2 PAPPA2 PARP16 PARP4 PARP9 PARVA PBDC1 PCDH1 PCNA PCSK2 PCYOX1L PDCD11 PDCL3 PDHB PDIA3 PDIA4 PDLIM4 PDPK1 PDPR PEF1 PEX5L PFKL PFKM PFKP PGM2L1 PGP PGS1 PHB1 PHF3 PIGS PIGT PIN1 PITPNC1 PLCD4 PLCH1 PLEKHA8 PLOD1 PLOD3 PLPBP PLTP PLXDC2 PLXNA1 PLXNA2 PLXNA3 PML PMS1 PNO1 PNP PNPO POFUT4 POGK POLR1B PPA1 PPAT PPM1B PPP1CB PPP2R1A PPP2R1B PPP2R5B PPP5C PPP6C PPP6R3 PPT1 PRCC PREPL PREX1 PRKAA1 PRKAB2 PRKCA PRKCSH PRKD2 PRKG1 PRKRA PRMT3 PRMT5 PRMT7 PRPF19 PRPF3 PRPF31 PRPF39 PRPF4 PRRC2A PRRC2B PRSS54 PRUNE1 PSMB7 PSMC1 PSMC2 PSMC6 PSMD3 PSMD4 PSMD5 PSMD8 PSME1 PSMF1 PSMG2 PTCD3 PTGES2 PTGFRN PTK7 PTPN11 PTPN9 PUM3 PYCR1 PYCR2 QKI QRSL1 RAB36 RABEP2 RABGEF1 RAD50 RAD51AP2 RAI14 RANGAP1 RAP1GAP RAP1GDS1 RARS1 RARS2 RBBP4 RBM26 RBM7 RBMS1 RCAN1 RDH13 RDH14 RFX7 RIC8A RICTOR RIMOC1 RINL RIPK1 RNF220 RNH1 RNMT RO60 RPA1 RPA2 RPL14 RPN2 RPRD1A RRAGA RSU1 RTN4R RUNDC1 RUNDC3B RUNX1T1 RWDD2A SAE1 SAMD4B SCARB2 SCFD1 SCGB1D1 SCGB2A1 SCRN3 SCYL3 SDF4 SDHA SDK2 SDR39U1 SEC23B SERBP1 SERPINH1 SF3A1 SF3A3 SF3B3 SFXN1 SFXN3 SGPL1 SGTA SH2D3C SH2D4A SHARPIN SHMT2 SHOC2 SHTN1 SIRT3 SIRT5 SLC12A4 SLC22A17 SLC25A11 SLC25A22 SLC25A3 SLC25A4 SLC25A5 SLC25A6 SMAD7 SMAP1 SMARCA2 SMARCD1 SMC1A SNCG SNRNP40 SNRNP70 SNRPA SNRPA1 SNX19 SNX4 SNX9 SORCS2 SORD SORL1 SPART SPINT2 SPMIP4 SPTBN2 SRM SRP72 SRSF7 STAT5A STAT6 STK3 STK39 STRBP STX10 STX16 STX17 STX1A STX6 STXBP5 SUFU SUMF2 SUPV3L1 SVIL SYNCRIP SYNE2 SYPL1 TAB1 TAF15 TARS2 TBC1D15 TBC1D17 TBC1D7 TBC1D8B TBL1XR1 TCP1 TENT5A TF TFCP2 TFG TG TGFBI TH THBS1 THBS3 THNSL1 THOC2 THSD7A TIMM44 TIMM50 TKFC TLE1 TMED1 TMEM106B TNPO1 TOM1 TOMM70 TOP1 TOP3A TPBG TPD52L2 TPGS1 TPGS2 TPM4 TRAP1 TRAPPC9 TRIM2 TRIM25 TRIM3 TRIM36 TRIP10 TRIP4 TSEN34 TTC21A TTC33 TTI1 TTLL12 TTYH3 TUBA1A TUBB1 TUBB3 TUBB8 TUBGCP2 TXNDC5 UBA1 UBA3 UBQLN1 UCKL1 UFL1 UNC119B UNC13C UQCRC2 USP10 USP14 USP22 USP25 USP38 VARS2 VDAC1 VPS33A VPS35 VPS37A VPS45 VPS51 VPS53 VSIG8 VTI1B VWA5A WASF2 WASHC5 WDCP WDR24 WDR26 WDR44 WNK2 WRAP53 WRNIP1 XPO4 XRCC5 YARS1 YBX1 YBX3 ZCCHC8 ZDHHC17 ZDHHC2 ZFP57 ZNF112 ZPR1 ZSCAN18 ZW10
Column: 41467_2018_6486_MOESM4_ESM.xlsx-10_enriched_PD_PDR20-UniProt_annotations
Caption: and enrich in chaperome-bound HSP90 for a robust identification of its interactome by mass spectrometry**2**  Supplementary Data 2

Paper: PMC6195591 (part 2 of 2)
